Paper: PMC11813047
Source: Rummagene, which extracts columns of genes from supplementary tables. Genes are given as human symbols even where the study used another organism, and not in the table's order.

Column: medi-104-e41069.nxml-Table_1-Name
Genes (9): CCT3, CCT4, CCT5, CCT8, CCT2, CCT6B, CCT7, TCP1, CCT6A
